Source: Rummagene, which extracts columns of genes from supplementary tables. Genes are given as human symbols even where the study used another organism, and not in the table's order.

Genes (16): ABL1, ACSL4, AKT1, BAX, CCNB1, CCND1, CCNF, DAZL, E2F1, GPX4, NANOG, NOX4, SLC7A11, SOX2, TFRC, TJP1
Column: mmc3.docx-0-Target_gene

Paper: PMC11379996
